Paper: PMC3164189
Source: Rummagene, which extracts columns of genes from supplementary tables. Genes are given as human symbols even where the study used another organism, and not in the table's order.

Column: pone.0024290.s003.xls-Sheet1-Unnamed_0
Caption: genes were confirmed by qPCR, which displayed the same regulation patterns as microarray study (**Table S2**)  Validation results of 30 differentially expressed genes in pair-wise comparisons and 22 genes specific for tuberculosis infection and active disease in 83 subjects by qPCR.(XLS)  Click here for additional data file
Genes (31): ATP10A, BATF3, BRD3, C5AR1, CCNE2, CTNNB1, CXCL10, CXCL11, CXCL9, CXXC5, FGD4, FLNB, HRH4, IFNG, IL2, IL24, IL2RA, P2RY1, RAB20, RHOBTB3, SLAMF8, SLC26A6, SPP1, SRGAP1, TGFA, TLR5, TLR6, TM4SF1, TNFRSF21, VEGFA, VNN1
